Gene lists read by software from the paper's tables and supplementary files (Rummagene). Names were converted to human gene symbols, whatever the organism studied; row order is not kept.

Genes (8): CD2, CD5, CD7, CD8A, CD99, ICAM3, ITGB2, PTPRC
Column: 277_2024_Article_6028.nxml-Table_2-Antigen

Paper: PMC11868322
